Paper: PMC4418598 (part 3 of 3)
Source: Rummagene, which extracts columns of genes from supplementary tables. Genes are given as human symbols even where the study used another organism, and not in the table's order.

Column: pone.0125718.s012.xlsx-Feuil2-Unnamed_4
Genes (177): TOMM7, RPL36AL, ANXA1, DGCR6, ZNF225, ATG9B, RPL24, BST2, CHMP4C, CD38, NQO1, SLC43A1, BCL7C, CCDC85C, RPS27, C2CD4D, RPL18A, RDH13, FAM117A, RPL36, HSD17B8, RPS7, NTPCR, DDIT4, SLC25A51, SH2D4A, TNFRSF10A, RPL13A, IHO1, EIF4EBP3, MRO, EDF1, CYP4V2, INKA1, POFUT1, RAET1E, NTRK3, RPS5, DGCR6L, RPS19, FREM1, RPL29, EGFL6, CNTN4, FSIP2, FLT3LG, RPL39, ICMT, BBS5, MYG1, SIX4, SRP19, NPNT, ARL17A, JRK, IFITM1, PMM1, IQCB1, MAGED4B, ZNF334, SVOP, CRISPLD2, TEP1, SERPINB6, MYO18B, RPL13, RPS8, FXN, RPL35, ADAT1, TSTD2, CCBE1, TNFRSF18, SLC60A2, EEF1D, CD34, BTBD19, ZNF703, HSPG2, SEMA4F, HPS5, MATN3, RPL41, TRIM16, LIN28A, ITIH5, PLXNA2, RPL12, RPS10, ZNF28, GHDC, FAU, UGGT1, FBL, ATP5MC2, IDH3G, RPS24, OLAH, SYT2, MAP1LC3C, TBCE, PFAS, H6PD, NEXN, CHRM3, PDE10A, GCOM1, ADAMTS14, SORT1, COL12A1, A4GALT, SMARCD2, SLC26A1, ZFP57, NPB, RPS16, RPS15, LYNX1, RPL8, ABTB3, PCDHGB6, RPS11, RPL11, NME6, RPLP1, PCDHB8, RPL21, MT1M, FRG1, POLR2I, GRIA3, RPL37A, ECT2L, ARL6IP4, PHYHD1, MMRN1, E2F5, MACF1, EPDR1, QRSL1, IFITM3, FANCL, RGPD1, ZNF773, MT1F, RPS21, SAMD4A, TSEN54, MEOX1, VPS28, RPS18, MISO1, RPS28, MRPS6, CCDC12, RFFL, DHX58, FOXO3B, CALHM5, PEA15, ETFBKMT, PTCHD3, ISG20, TPRN, TBC1D16, TBC1D9B, CRTAP, MUSTN1, SSH1, EFNA3, KCNA4, PDCD1LG2, SPRY4, RPL9, POPDC1, SMIM19, RPL18

Column: pone.0125718.s012.xlsx-Feuil2-Unnamed_8
Genes (370): ALDOC, NECAB2, KLHL25, NDUFB3, CYP2D6, FCER2, HSPD1, NR2F6, CES1, SLC23A2, TMEM238, UQCR10, WNT11, FGFBP2, CBLB, CA5B, TMEM45A, CBLN3, DNAJC6, UGGT2, EVC2, UQCRQ, LYRM2, PLOD1, PIK3C2B, CERS4, ACOT4, ARMC6, UQCRFS1, GASK1A, KLHL31, RETSAT, CYB5A, SLC39A3, TLDC2, SLC25A33, HEPACAM, MTR, OXNAD1, NME1, FXYD6, DEFB132, PLPP1, LAIR2, ANGPTL8, AMOT, SLC33A2, PEX11A, COX5B, DPYSL3, SPATA6, ADORA1, DPRX, PDHX, APOL1, TCEA3, PTGES2, FAH, ZBTB7B, NUDT7, THSD1, APLNR, ELL2, AGXT, SPC25, ALAD, CTBP2, UNC13C, CDKN2C, PRR3, TMEM132A, NKD2, PLXNB3, IDS, AP1S3, ATP5MK, KLB, FAM234A, OGDH, ABCF2, POTEM, ITPR2, FBLN2, L3MBTL4, ACTG2, ANKRD36B, NES, PPIF, BMERB1, TMSB15A, WNT5A, ODAPH, LDAH, DECR1, SFRP2, SLC14A1, MAK, ADRA1D, DDAH1, ILRUN, AGPAT3, ADRA2A, PROB1, EFCAB13, TBC1D24, ATP8B2, LDHC, DFFA, KPTN, THOP1, NDUFB2, MLEC, GPHRB, LBP, ADAMTSL4, PCYT2, PCDH17, GPLD1, MN1, MYEOV, ARHGDIG, PRR7, MMP15, SELENOW, C1orf53, PCDHGA1, PTRH1, AHI1, TRIM22, COA6, PLSCR4, SLC13A3, DOK5, ZFP36L1, ABCC6, ZNF548, LINGO1, HSPA12A, H2BC5, PHYHIP, CKMT2, WDR31, ZNF585B, ECH1, AKNA, GLRX5, TMEM139, UBE2QL1, PCK2, UGT1A7, MAST2, SCD, SLC1A1, MON1A, DERL3, ZKSCAN4, FAM167B, LMLN, MXI1, FOXP2, LDB1, MFRP, LRR1, CCDC146, SLC6A2, PIK3IP1, AGRN, ABCB8, AIFM1, PRRT4, KCNE4, PMEPA1, DBX2, TMEM182, ZNF880, ATP2C1, PCBP3, BOK, TCF19, BANK1, ACTA2, MRAS, ARMC10, PDIA2, GLB1L2, SEMA3A, ZFP36L2, C6, THAP12, LDHB, HYDIN, PDK4, PDXK, COX7C, IRX1, TSC22D3, KLHDC8B, SCLY, KIF5C, SLC25A16, NXPH3, MPC2, PSMB5, MROH6, C1orf56, ATP6V0E2, FRAS1, LAMB3, SMIM43, ATP5MF, SLC25A11, BDH1, RNF182, HP, PRDX2, SGK2, FLYWCH2, MYCBP, FYN, CCDC71L, HMBS, TP53INP1, COLEC11, SERPING1, NPHP4, PCSK6, KLF4, NDUFB5, SLC38A2, LIFR, ATP5F1A, PPIL3, RAB33B, ZNF519, DSC2, GCSH, FMOD, GSTK1, POLN, KREMEN1, OSCP1, PCCB, KHNYN, CALM1, RMDN3, RPS6KA6, USP53, ZNF883, DEFB1, FBXL13, DEPTOR, CHRNA5, HGH1, MRAP, ASAP3, PDHA1, PIGF, OSBPL9, ABCB11, ABHD15, TEKT4, MRPS33, ZNF83, ZNF462, NDUFAF4, OXCT1, GYS1, STX7, FAM171A2, SIPA1L1, QDPR, ZDHHC18, MRGPRX3, ACOT1, MFAP2, C4orf33, COX7B, PRR16, VIM, TPST2, ECHS1, ADI1, TUBG1, LSM10, GLRX2, MSRB2, CACNB1, CACNA1F, PCK1, ADAMTSL2, EMCN, GPX1, OLFML2A, UQCR11, NBPF3, SMUG1, RHOBTB1, ALDH9A1, RDH5, RTN3, POP5, COX5A, HPD, PCDHB3, TCIM, SESTD1, LEFTY1, NPC1L1, CLIP4, TRHDE, ENPP2, KDSR, NDST1, CYP2C9, ADCK1, ELOVL3, FKBP4, FUT8, DNPH1, FASTKD1, SURF1, LYRM1, H2BC21, HMGB2, AQP6, SLC60A1, TTC39A, RFLNB, MECR, ATP5PF, GTF2IRD2, PLK2, NAV2, HLF, CD93, NTN4, FAM149A, HSPE1, ZNF449, ISOC2, ARPC5L, PIK3R3, THEM6, UQCRH, DDX11, MTMR3, FAHD1, FST, EDNRB, TMEM54, SMAD6, ANAPC15, HHLA2, RGS16, ELMOD3, MRPL53, PLPP7, DHRS11, DUSP6, RAD51D, TSPAN3, TKT, LYPD1, S100B, SOX9, ZBTB24, INPP5F, PMP22, CDC14B, LETM1

Column: pone.0125718.s012.xlsx-Feuil2-Unnamed_10
Genes (265): SERPINH1, ZNF324, PGP, RHOT1, REPS2, PSMD14, ANXA3, SRPRB, PODN, DSG2, SELP, CTPS1, ABCC2, ABAT, NUP188, ABCC8, C1GALT1, PPP1R9A, AOX1, RPN2, PPEF2, TAS2R20, TUBB4B, MDFI, CISH, TRMT9B, OPRK1, AGMAT, MOB3B, NHERF4, ETS2, AKR1C1, HIP1, PNMA8B, RAB5IF, TTC39C, COA7, PIF1, STK24, SMYD2, ADAMTS4, FOXF1, WDSUB1, TUB, TGM5, STK38, EMP2, SINHCAF, KCNA6, LEP, EEF1E1, AUTS2, ERAP2, PVR, NLN, SULT1A2, TTF1, TSLIG3A, NCAM2, IAPP, CYB561A3, CIB2, KCNIP2, ANK3, AP2M1, TMEM158, PRKAR2B, SLC9A4, IRF4, C11orf24, SLC12A2, KRT222, TIMM17A, CFAP263, SALL1, HNRNPAB, ZFAT, MAGED1, MOCS2, CYP4B1, EPB42, ARF4, CSN1S1, SH3BP5, CNRIP1, URB2, CATSPERT, CD248, QSOX1, TNFRSF11B, TEX26, E2F1, SLC27A4, ART5, MAP3K5, AFG1L, TUBB2A, LTBP4, COL6A1, C5orf63, PPP1R26, PRRG3, CCT5, RHOH, PDE1A, CPA4, ZNF236, ENO1, PRSS16, CSMD2, STAC2, RAPGEF4, SEC61G, GMPPB, SND1, ADCY3, MFAP3L, PLIN2, IDH2, STMN2, BTN3A3, STK39, DPP3, NETO1, RXRA, PLEKHA5, ABCC1, TOMM5, RRP12, RNASE4, IRAK1, PVRIG, CFD, SLC35G1, CALB2, AADACL3, CCL26, PDXP, CTNNAL1, HOMEZ, PNO1, ABCC3, PER3, RTKN2, PRDX1, CCND2, SNAP25, ZNF80, ATR, FRA10AC1, TSHZ3, CYTL1, VARS1, ZNG1A, EIF4B, BST1, TINF2, SLC22A12, MAOB, SLC4A3, MPHOSPH6, PLCXD1, PSMA3, MSRA, CDC20, AUH, LDLR, LSG1, LOXL4, WARS2, AQP4, CFAP221, NPTXR, DCLRE1C, GLB1, LCNL1, PGM3, CORO2B, STXBP6, LDAF1, C3orf80, PALLD, PHF13, XKR8, BAMBI, BAALC, NWD2, RUFY2, PTGDS, SPSB1, TGM1, RAB9A, EPN2, SLC25A42, OGFOD1, ACVR2A, ADCY5, NPTX2, SULT1A1, PPA2, GPBAR1, MPPED2, RINL, SQSTM1, SPIN2A, COBL, PHF10, NRCAM, RTN1, C2CD2, PCMTD1, NPHP3, STK17A, HADH, ERN2, ZNF20, OAF, LURAP1L, ZNF718, GRIP1, PLAGL1, FAM151A, TMEM37, NALCN, MKX, PSMB2, P4HB, KLHL24, SCAI, ACE2, OXCT2, PPP2R2C, ALG3, ZNF682, SLC36A2, SLC7A4, SAMD9L, GNA14, ANKRD30B, IRF8, SCFD2, GJD3, RND3, SLC38A4, GTF3C6, CYB561, CPA2, ALG9, PNMA6A, APEH, INMT, CYP19A1, TMEM156, TTN, SLC39A7, ZNF510, BZW2, RNF112, CEP68, KLF14, PGPEP1, ENPP5, TMEM220, FLNC, DLGAP4

Column: pone.0125718.s012.xlsx-Feuil2-Unnamed_11
Genes (113): MBOAT1, CDKN2B, AKIRIN1, MT1E, RSPO3, SEPTIN11, RNLS, ATPSCKMT, GASK1B, EHHADH, PIWIL4, POLR1B, GNB3, SAR1A, STIM1, ANGPT1, FAM234B, DNAAF10, UNC5B, RAD23B, SAXO2, AKR1C2, SPTAN1, NMT2, ISLR, TSEN15, EIF4G1, SYAP1, RIPOR3, PNPLA4, CCDC125, CLEC4G, FBXW10B, STEAP1, IL11RA, PIGS, PGCKA1, HAAO, HSPB8, AJUBA, RCN2, KANK4, SPTA1, YDJC, PRRG1, ABR, EYA1, MEGF8, ANAPC13, AQP11, TSHR, SYT11, MTCH2, MID1, UGP2, CCDC74A, CABLES2, CCNYL1, NENF, CLEC2B, SLC47A1, ARPP21, GBE1, LDHA, DLC1, FAT2, SEC22B, RPL34, PPP1R3G, PLIN4, DYNLL2, MGAT3, OSTM1, GUCY1A2, TEX2, AKR1C3, SFRP4, MICA, SPTBN2, DHDDS, MEST, STMN3, NKD1, TYSND1, RPL36A, AARS1, TTC23, GGCX, SP5, SLC39A6, PLEKHA6, NUTM2A, STK40, DHFR, RGCC, TSPAN2, DUSP14, ACO1, ELANE, SSTR2, STXBP4, URB1, PLOD2, PPM1M, CNN3, CALD1, ELP3, STAC, GSN, PLA2G4A, DYNC1H1, QPRT, TAF13

Column: pone.0125718.s012.xlsx-Feuil2-Unnamed_12
Genes (58): KHDC1, CARHSP1, SLC4A5, RAC3, MACROD1, GALNT1, TUBB6, ENC1, GALNT16, PRELP, QPCT, ADRB2, COL5A2, PPIC, RAD54B, EML3, ERBB2, PLPP2, MFAP5, PLBD2, EXTL2, LAMB1, COL4A1, FSTL1, WDR86, ZNF33B, CAPN11, NANOS1, AOC2, SERPINF1, ALG1, GMFB, PIGW, FKBP9, ASAH1, HSD17B4, BEND5, ADAMTS15, ABTB1, EMC1, ALG10, ATRN, ROM1, MXRA5, HDDC3, GNG2, FIBIN, ZBP1, CCDC80, RAB6B, SPARC, INTS7, COL4A2, CALU, SPON2, IARS1, PTGIR, ADAM12

Column: pone.0125718.s012.xlsx-Feuil2-Unnamed_15
Genes (83): DZIP1, RAG1, DPY19L1, HAS2, ARSI, SPIB, OLFML2B, RTN4RL1, CPZ, TMEM119, TLE6, DKK1, FZD7, MARCHF2, PCOLCE, PDZD7, KCNA1, CCL4L2, C6orf132, LUM, FAM43B, TTC12, ALDH5A1, EEIG2, NT5E, SYNJ2, IL13RA1, GIMAP7, RBP4, COL14A1, GPSM2, COLGALT2, DCX, GIMAP5, COL8A2, PENK, GPR153, THBS3, CCL4L1, CD44, IFRD1, COL1A1, TTC13, GNG7, COL6A3, PTGER2, SSC5D, CAMKK1, SYS1, MMP27, IL17D, TFPI, ZNF469, SIGLEC11, XPNPEP2, DNM3, GFPT2, COL1A2, AXL, FAM180B, PYROXD1, SLC7A11, KBTBD11, CTXN1, TLE2, MARVELD1, PLCD4, SCARA3, PHF19, UST, PTPRU, COLEC12, PIM1, KCNK5, VCAN, FGF8, GBP4, EVPLL, MIX23, MAP1A, GALNT17, CCNH, LRRC17

Column: pone.0125718.s012.xlsx-Feuil2-Unnamed_16
Genes (147): STX3, PLAAT1, ZBTB34, SP7, ZNF385B, FCHO2, ST7L, TENT5A, FAM91A1, LYST, TFE3, MMP28, ZNF518A, CEACAM21, GPD2, DNALI1, DRAM2, CCDC40, LPCAT2, RHNO1, TSPAN8, TNFRSF25, NSMF, OSGIN1, NIBAN1, LUZP2, PANX2, DUSP8, MIS18BP1, ZNF814, UBE2G2, ZNF2, PSPH, PLEKHG3, CCDC86, SLFN12, LMCD1, KIF20B, C9orf72, HEPN1, LCORL, CEP170B, COL11A2, N4BP2, BEX4, CDC42EP2, SLC25A18, CMBL, EPHX1, PHTF2, PNMA2, VWA5A, UBE2D4, SLC4A7, ENHO, ANGPTL5, ZNF273, LZTR1, SNPH, ZNF91, HEXIM1, FBXO45, PIR, LRP3, ZNF675, CEP170, ABCB6, ARHGEF4, IGF2, NFATC2, PIGZ, ZNF486, RBM19, ADRA1B, CACNB4, PPIP5K2, CRLF3, PISD, HSPB6, ADGRL1, ATM, CPEB2, AKR1B15, CASQ1, P2RY1, SCN11A, ATP11A, PDK3, HCAR3, PNPLA2, LRGUK, ZSWIM7, RASA1, ZNF219, CD47, GIPC1, DENND1B, OTUD6A, POLR1G, CALM2, KLC2, LRRN2, KLHL28, PRR5, CMYA5, NUDT5, GAS2L3, PPP2R5B, TMPO, MRGPRX2, SLIT1, LBX2, WASHC4, SMC4, LAMB2, ZNF736, LPIN3, ATP8B4, FSD1L, ZNF57, SYTL3, NDUFAF8, PROS1, GATB, LCOR, DENND4C, FEM1C, MALT1, DICER1, ATL3, EMC6, BTBD6, BORCS8, SPAG9, ZBTB21, SLC30A7, MITF, NIN, PI4K2B, CITED4, URAD, NR2F1, ALDOA, SACS, ZC3H12C, FOXRED2, TENM1

Column: pone.0125718.s012.xlsx-Feuil2-Unnamed_18
Genes (100): ADGRG1, TRIM41, SPRED1, ZNF860, SNX30, SLC8A1, WNT2, ZNF23, AHR, GAS7, RAP1GDS1, RGPD8, BRCC3, COL24A1, TGFB2, PPP1R14A, CISD2, AMY2B, EGLN3, PLSCR1, VIPR1, CIP2A, ZNF331, PCDHB6, SETD6, CNNM2, TGFBI, GEM, RP2, IQGAP1, KLHL17, FAAH, OSTC, SERTAD2, SDR39U1, TMEM65, TMEM127, SEC24D, TRIM45, PEG3, AGAP6, PZP, TMEM116, SNX18, POLM, KLHL22, HAS1, IPMK, HGF, FRMD4B, PLA2G6, FMN1, ERO1A, CRTAC1, F13A1, PPP1R1A, SHC2, SRD5A1, MAPRE2, PPM1N, G0S2, CBLN2, HRH2, SPTLC2, RAB8B, ANXA4, DCAF7, DMPK, TMEM106A, PGM2, DOCK10, HMGCR, SCRN2, OSBPL11, RNF24, LACC1, TMOD3, TLR4, SLC17A5, AFAP1L2, GADD45A, CMKLR1, KCNMA1, SETMAR, FAIM2, SGTB, EMB, RIPK2, PTGFRN, SDCBP, ADAM10, SCN9A, ZNF44, NUFIP2, SGMS2, H1-10, RPAIN, CLEC1A, FKRP, NOTCH4

Column: pone.0125718.s012.xlsx-Feuil2-Unnamed_21
Genes (57): RGPD3, ANKRD10, TMEM213, FAM111A, DMTF1, BMP7, SLC35E2B, CREBZF, CCR6, DDX17, TLCD5, NKTR, TRPC1, NR2C2AP, SLC25A27, IL20RB, GSTT1, CLK4, CLK1, GNRH1, PCGF3, ELMOD1, LUC7L3, ACCS, ZMAT1, POU5F1, DPY19L2, ZNF354B, ZNF676, CPT2, MDM4, DNAJC25, NEK3, TIA1, MTRFR, ODF2L, NOVA1, RYR3, ZKSCAN3, CARD8, NOMO2, PAXBP1, TUBE1, SF3B1, ZNF540, ZNF600, OGT, PNISR, LOC391322, AKAP5, YTHDC2, GOLGA8B, GSTM3, PGA4, CCDC14, UGT8, ZC3H12D

Column: pone.0125718.s012.xlsx-Feuil2-Unnamed_22
Genes (82): PODXL2, BRWD3, NPAS3, FHIP2A, TMEM144, TBC1D2B, TRIM33, POGLUT3, DOP1A, RHBDL2, KCNK15, SENP7, ARID4A, TTC21B, BTBD8, SLC38A10, BTAF1, CXorf38, KIN, ANKRD12, SCPEP1, BMP3, PTPA, ZMYM2, P2RX6, TRIM2, DNAJC15, MYO6, ORMDL2, C10orf90, LRRC8B, AGO4, RCOR3, NMB, UCHL1, PEMT, THSD7A, PLAG1, DENND11, ASB11, TMEM25, COL28A1, EPM2AIP1, S100A1, RANGAP1, ANKRD36, MRPL52, IL18R1, KMT2A, TXNL4A, AKAP9, FAM161A, RYR1, SLC25A36, MMS22L, ZNF655, ZNF222, POPDC3, ZNF432, ARHGAP12, ZNF100, SYNJ1, NR2C1, UBN2, MYSM1, HYCC2, MICOS10, CRX, RICTOR, ANGEL2, SLC52A3, ZC3H6, ATCAY, WDFY2, RASAL2, ZNF441, CCNG1, CLPTM1L, RIMKLB, FAM76B, KDM7A, PHIP

Column: pone.0125718.s012.xlsx-Feuil2-Unnamed_24
Genes (404): ASGR1, CTTNBP2, TUT4, TENT5B, GALE, ITPA, MRPS24, NCLN, BMAL1, TCAF2, ZCCHC4, SLC6A15, TEN1, B3GALT6, ZDHHC21, RENBP, STK32C, SP9, ARHGEF6, SLC68A1, PPP2R3A, ZBTB4, EXPH5, ZNF532, NATD1, EPS8, ZNF366, ZNF280C, CDCA7L, C5, CMC2, MACROD2, DTYMK, RBX1, PDE3B, PPIB, TAF1A, SNRNP25, PDLIM1, LRATD1, EDA, AP1S1, MVK, RNASEH2A, ATOX1, ACOT7, SMAD3, LAMTOR2, NOP16, VEGFA, TRPM2, IRS2, TBX15, PRIMA1, TMEM131L, MARCKSL1, TRIM56, ADD3, PSMG3, TRIB1, ACER2, IFI35, ZNF827, UBR5, MSRB1, RBM38, AP2S1, TYW5, BMPR1A, ATG101, LDHD, PHF3, BRIP1, PPM1K, SCMH1, CST3, CDON, UBR3, RASSF3, POU2F1, PREB, KLF13, CTSA, HECTD2, NDUFA6, TMEM255A, DAAM1, NRARP, APOL2, EIF4EBP2, EEIG1, VASP, TMEM208, ZNF443, CKMT1B, FSCN1, NDUFB9, NR4A1, TMEM183A, SMURF1, ENG, ACVR1B, LARP6, YIF1B, NIPSNAP3B, DLX5, ZDHHC9, CARS1, TSPYL1, HYLS1, HYAL3, BOP1, PDGFA, B4GALNT4, ZMYM1, PDE3A, ATXN7, SDSL, TIMM8B, FARSA, TXNRD2, PRR18, BRI3, LHFPL6, FBXW9, HSPB1, SLC27A3, EGFLAM, LTF, ICAM3, AADAC, PPFIA2, UROS, TMEM150C, H2AX, PHC3, TFDP2, ATP5MC1, ZNF713, TFPT, ARHGAP24, RHOC, CDK5, NEK7, BCL9L, ECE2, RPP40, TEF, SLITRK2, SH3D19, MORC4, ZC2HC1A, DBP, ZNF417, CCDC167, BNC2, DEPP1, DNLZ, CADM1, RRS1, GAB2, LRRK2, CHCHD10, REEP6, SAT1, SOS2, HIVEP2, KDR, TMEM132C, CYTH3, TSTD1, SNX33, GPATCH8, MED13L, SPEN, ZNF844, HLX, ACTR3C, UBL4B, NAGLU, NPR2, FAM114A1, RNASEK, SSB, PNPLA6, HES6, DYSF, UQCC2, DDHD2, SEMA3E, ARFGEF3, ARHGAP32, SNX29, MMAB, RPS26, MCOLN1, NR4A2, TMEM212, PARVB, FHL1, ZDHHC12, ZNF431, EGR1, SMAD7, IFI27L1, NT5DC2, TIMP3, TRAF6, EFCC1, UBE2S, PROKR1, ATP5F1E, EPB41L2, SEPTIN14, FRMD8, FGF2, SRA1, CCDC92, PCLAF, CMTM1, ADPRH, RBMS3, RAD51, CILK1, GLDN, THOC6, KLF5, BBLN, HCFC1R1, HSPB7, TNFRSF10D, TMEM100, LAMA2, PFKFB3, PTPN21, CREBBP, XG, BSCL2, ATF7, CRTC3, CDKN2AIP, ATP9A, NDRG1, PTPN14, C17orf75, SCN7A, FCN3, P3H4, RRP9, KALRN, UAP1L1, LRIG2, PCDHGA11, CYS1, PRKCD, CLSTN2, CDC42EP3, RCAN2, MYL6, SIL1, RARA, ERMAP, PFN1, PPFIBP1, NETO2, TOM1L1, PTRHD1, PPARA, CDC42EP1, FAM174C, SDF2L1, KAT6A, HILPDA, SIN3A, VKORC1, MEGF9, ASS1, SPATA2L, TBC1D7, SKI, TRIO, MLXIP, PTK2B, ZNF625, BCAT2, PCDHGA4, ADH1A, SLC49A4, POU2AF3, AMIGO2, UGT1A6, TIMM10, ABCA7, TNKS, SERGEF, ABRAXAS1, LRP11, POT1, PKIA, KNOP1, AZIN1, S100A16, ZNF785, ARRDC3, PRKG2, FOXO3, FIBP, TLN2, TACC1, NOMO3, RASSF4, BATF2, SMARCA1, DLG5, ROGDI, ARHGEF10, TMEM141, MCOLN3, TPRG1L, ERBB3, HSD11B1, ZC3HC1, LSM4, RNF122, HOMER3, MCRIP2, CRIM1, GCAT, RASAL3, BCL3, S100A2, DYNC2I2, GAPDH, YPEL2, GABARAPL1, OSBP2, SLC25A19, PERP, TRAPPC1, DIS3L, MAGED4, ZFAND5, KIT, INSR, ESYT2, NEDD4L, CCNG2, ZNF92, GPT, ARHGAP10, ATAD3A, TATDN3, TYW1B, KAT6B, SERTAD1, SBF2, PCDHGA5, DNASE2, TESK1, SYDE2, KANSL1L, RANBP3L, CYP11A1, SPRY2, UQCC4, MRPS12, LMAN2, DLEC1, FOXJ3, ADNP2, FAM162A, OSBPL6, PPM1A, FDPS, ATP6V1F, TOB2, KLF9, P2RY14, ARMC5, CRY2, RHOB, ADAT3, ARHGEF9, RABGGTA, TNS1, CERKL, KRT18, ARHGEF28, TALDO1, SLC2A10, DSE, CIMIP2B, TPM2, TXNDC17, PRSS12, GCH1, TGFBR3, MTTP, MRPL17, SLC25A39, ZNF302, NAXE, PCDHB4, SCAPER

Column: pone.0125718.s012.xlsx-Feuil2-Unnamed_25
Genes (844): PHKB, ZNF626, FUOM, AGT, GALNT13, RTEL1, TNK1, MACIR, PRMT1, ZNF114, GGA1, ZNF211, CA11, TMEM209, PEX19, ARHGAP35, NKAIN2, LOX, ID1, SLC39A13, CCDC57, MTURN, NOP53, PSRC1, PLCG2, TUBA4A, PCDHGA6, ID3, ZKSCAN2, PCOLCE2, HSPA2, GLRB, TCEAL3, ERAP1, LMX1A, ACKR1, SCRN3, TMEM91, PJA1, DTL, ADCYAP1R1, FERMT2, CPEB1, DCAF1, SNX19, ARHGEF5, SOX4, VN1R2, PPP1R1B, ENTPD5, TMSB10, PARVA, POLR2J2, HMG20B, ZNF664, PBX4, GMFG, TBXA2R, COPS2, RHBDF2, PLEKHG1, SEC23A, PRKN, SCN1B, PEX2, BAX, OSBPL10, PRXL2A, HIBCH, RELL1, RTN4, STK35, PIGM, AOC3, ZHX2, DAGLB, SGCB, CHTF18, FGFRL1, DPEP3, FMNL2, MAN1B1, PTGR1, FDFT1, NGFR, FOXP4, PPARGC1A, HAPLN3, UBE2H, SLC38A3, FYRD1, VLDLR, MAD2L2, AP3M1, TACC2, ANO6, PCDHGB5, KIF13A, EPHA3, GLTP, SNN, YWHAG, CHMP6, LRRC75B, IFI27L2, BRD3OS, AP3S2, WNT7B, CCZ1, TGOLN2, MID2, ST13, ANGPT2, SETD7, FAM110D, MUC1, DPT, SEZ6, DUSP5, MAP4K1, ADIPOQ, HSDL2, ETV6, FRMD4A, SLC16A7, GPR68, SLIT2, SNAPC3, ASPH, SH3GLB1, UBALD2, YAP1, PPP3CC, KCNAB1, SLC25A15, MSI2, NTM, TLCD3A, CHURC1, BORCS6, ZNF737, TMEM200A, ALDH6A1, SIK2, DIPK1A, DCBLD1, HHEX, SGIP1, MT2A, EHBP1L1, FBXO48, SLC41A1, CPT1B, MAFF, ENPEP, SMARCA2, DYNC1I1, MPZL1, PTCHD4, CBR3, HSD17B7, ABCD2, SLC29A1, RTL6, SGCD, PCDHB15, KLHL8, DIP2C, FES, SERINC1, EFCAB3, H4C12, CYP2D7, GRK2, TFAM, AMIGO1, VSIG1, GNB2, ADGRG2, KLHL27, SNCAIP, DCUN1D5, SYT12, SPDYE3, EZH2, ABI3, FANCC, SLC49A3, INVS, CORO7, DYNLT3, FOXO1, MTFP1, ARHGAP29, TPPP, CD74, POLD1, NDUFS1, KPNA6, DHFR2, HHIP, CDC42BPA, POLR1H, LAMC1, KCTD20, CYP2U1, PRPF6, AKR7A3, LAT, SLC25A32, FOXI2, MGLL, SLC50A1, CNTNAP3B, HSP90AA1, NLRP2, AAK1, DNA2, SYPL2, EMP1, ZC3H13, SNTB2, TMEM167A, PPP3R1, SSPN, SPATC1L, HACD2, ALDOB, RPS2, TESC, MEF2C, DCAF15, CPED1, MYZAP, AKAP1, SLC2A11, CPXM1, SLC9A9, FANCD2, ZNF778, MAP4, ANKRD30A, RPP21, DLD, FTO, NAV1, IGF1, GBP2, GBP3, ABCA8, DUSP16, SLC38A5, AHCYL2, WASF3, TBC1D9, ERBB4, SOX18, PPP2CB, PDLIM2, STARD3, RPS6KA2, CYGB, MDFIC, SOCS3, CRYAB, LRBA, CHRDL1, NUBPL, TRIM59, PNMA1, LONRF2, FXYD7, CYTH1, TNFRSF8, RASSF7, MYOC, ARHGAP4, SFXN1, MVB12A, ATL2, PDP2, MYLK3, LRRC70, MLKL, HIPK1, EDN1, ANOS1, ANKEF1, TYRO3, SORBS1, TRAPPC4, PHGDH, HINT3, IER2, CORO2A, NMNAT2, CHMP3, SATB2, SHISA6, YIPF6, FOXP1, RRP1, IKBKG, TIPE3, ANKRD13D, ELL, SGCG, SUSD5, POLD4, SLC35B4, PPP1R14B, AFMID, ZNF232, RIN1, DDB2, CYP39A1, SIK3, BCL2L2, KIF16B, NLGN4X, EDEM3, VWCE, PSMB8, RNASEH1, TM9SF2, ASRGL1, HERC5, CLCN3, PLEKHM3, ZFP64, TAP1, COCH, CS, PTGR2, SCN2B, DNAJA4, ABLIM2, ZNF253, TSPAN31, SYNPO, IGIP, GREB1L, LONP2, EIF4E3, VSTM4, THAP2, PEAK1, SLC3A2, TGFBR2, RNPEPL1, GHR, KCND2, CDK19, DAND5, LIX1L, ATP13A1, BRSK1, KIFC3, CLEC3B, SMIM3, KDELR3, LYL1, GIGYF2, CCDC120, TULP4, IPO7, HEG1, PTMA, ARHGDIA, HIVEP3, ARID5A, PCDHA6, TNFRSF21, GGT6, FAM20B, PWWP3B, GPR34, RAD9A, SORBS3, EEF2KMT, SMIM5, AFF2, MYLIP, CLMP, RAB34, STARD13, CFL2, ZNF518B, SFRP1, ARMH1, GRAMD2B, COL8A1, DYNLT2B, RCCD1, GNE, QKI, FNDC3B, FBLIM1, CCPG1, FBXL17, ARLN, UBE2W, STRBP, ZC3H7B, TCFL5, APOE, RGP1, KCNB1, GRK3, HNMT, APOOL, ZBED3, PCCA, HMOX1, PDGFB, RNF212, NR1D1, GFPT1, PLIN3, ADIPOR2, THRB, GOLGA4, TWIST2, ECM2, FXYD1, PCDHA10, FITM2, RPSA, DGKZ, TMT1B, ASH1L, VWA8, SUCNR1, CXorf65, BPNT2, STON1, DCBLD2, MTHFD1, ARRDC2, DDX60L, GNAL, PEX13, CERT1, CPS1, EIF4G3, ST3GAL6, ARG2, ICAM4, NFIC, HIPK2, NREP, RAB29, PIGB, BAG4, GFRA3, SPRYD7, LRRC32, UPP1, CLDN2, ADM5, DNAJB4, THBD, HLCS, CHEK1, ZBTB43, KIF5B, DENND5A, ELOVL2, ADGRA2, SH3TC1, MYBPC3, ACADM, AXIN2, FAT1, ADRA1A, MAP3K12, TNRC6B, CDKN1A, PFDN5, UBQLN1, SLC2A3, TG, FCHSD1, GTPBP10, PCDHGA7, PXK, ZXDA, CCSER2, MIDEAS, TMEM26, DOCK7, RBFOX2, TRIP13, STK11IP, PAFAH1B3, SPTBN1, ZBTB3, NFKB2, GPR162, DLG1, HIGD1A, NR1D2, KRT19, IGSF1, MANF, TYW3, LIMCH1, TNS3, LENG9, ZSCAN12, PDGFC, SYNJ2BP, NUDT1, EYS, APOBEC3G, ANTXR2, TCF4, MYORG, TMEM230, UVRAG, PELI2, ADAMTS6, ZNF208, VAV2, ANKRD40, FAM124A, TBCK, CAT, VPS41, LIG4, BCHE, LAMC2, FHDC1, RELB, ERI2, SLC7A6, LFNG, RBM3, ARHGAP15, FFAR4, DOCK1, MTARC2, MAP9, SELENOT, NAP1L2, RASSF1, PRDX3, HBS1L, NOXA1, CLDN16, BCL2, LAMA4, IL12RB1, METTL2A, SF3A2, CCDC88B, GSTP1, ZNF587, ANKRD37, RNF11, DIAPH3, RPL28, FAM168B, KLHDC7B, UTP14C, TCAF1, CORO1B, NMRAL1, CAP2, NNAT, NAALADL2, FAM89B, FNDC5, SPATA22, NOS1AP, KIF3B, ACSL1, GTF2I, AGTRAP, TM7SF3, GRSF1, METRNL, HIBADH, UNC13D, LHX6, NRIP1, HCAR1, APIP, TRNP1, POC1A, SNAI1, USP9X, ST6GALNAC4, CLVS1, MYC, UTRN, AKT2, KRT16, PBX1, ATP2A2, FOXM1, MARK1, TMC2, KANK1, TMEM184B, WHR1, KIF22, AP1G2, PLA1A, RRAGD, AK4, MC1R, MAPK10, PLPP3, SC5D, ZDHHC11, NUDT4, PTGDR2, PCDHGB7, MARCHF8, ACADSB, GRAMD4, DLG2, MBNL2, OR51E1, GPR37L1, RNF145, TMEM245, MACC1, SELENOF, CACNB2, CD72, ASL, JMJD7, SCUBE1, NSG1, BKGD, ITGAE, MYEF2, FMN2, FUT2, SLC46A3, SERINC3, DEF6, CCZ1B, PARP12, GPATCH11, APOL4, PCYOX1, NTRK2, TVP23B, ZNF135, OGFR, SELENOM, EPHA2, FAM13C, PTPN3, HOXC8, PRND, TMEM164, PTPN4, NCAPH2, TAF1B, PPP1R12B, HNRNPH3, CACFD1, PEX5L, MICALL2, TMEM187, PDE11A, PTH2R, GGT1, LANCL1, SUCLA2, METTL2B, DRC9, GJC2, S100A13, TMEM64, NUDT15, GPR180, SCN4B, TMEM97, RNF141, ARHGAP31, SPHK1, PCDH7, LGI1, FOSL1, GTF2H2C, GAS2L2, RAB8A, RNF5, SLC67A2, NAGPA, NFIX, CANX, APOM, WNK1, CEP104, SLC16A2, HRCT1, PIK3CB, FOXN3, ADGRL2, MYO18A, FNTB, ZNF470, CNKSR3, TLN1, AP4B1, TAPBP, SLC8B1, MICU3, SARDH, ARHGAP21, SIAE, IFNAR1, RPL27A, MAP3K20, RECQL4, MAN1A1, VPS9D1, CARNMT1, MSRB3, CREG1, LRRTM2, ZDHHC14, P3H1, MPDZ, BCL2L1, PTCH2, ITGB1, EIF4A2, NET1, STX11, ACVR1C, GFAP, HK2, USF1, PXDN, NFAT5, TCEANC2, NUGGC, TAF8, MYCN, THUMPD3, AIMP2, TMEM192, CLDN11, CBX8, RASA3, RNF166, CLIC4, PREPL, WDPCP, NCOA4, CAV1, FAM181B, PTGER3, TMBIM1, LTBP1, TACR1, BACC1, SCO2, CPN2, GCHFR, IRX2, RAPGEF2, C1orf226, FIGN, GALT, CD164, FEZ1, PDIA5, PRG2, BRMS1, NCKAP1, PTPN13, HPCAL1, PLCB3, PCDHB11, PCDHGB4, OLFM1, MMD, ESYT1, RFTN1, FAM174B, AKAP12, RGL1, STING1, PRKAG2, RMDN1, PFKP, PALMD, PARD3, PCSK5, GALK1, UBE3C, BLTP2, MAP2K1, SLC25A34, DGKI, PDE4DIP, COL6A6, SDHC, ZNF423, IFFO1, EXOC5, GTPBP3, PPP2R1B, GADD45B, ASPA, SMN1, SGSH, FGFR1, CARD19, AR, IGFBP2, LRIG1, WWOX, ABCC9, SKA2, PLAAT4, PCDHGA10, VCL, NEO1, RNF8, THSD7B, SRCAP, ID4, CHPF, SLC2A8, PPP1R15A, ICA1, HBEGF, NUDT2, COL4A3, RPLP0, SLC9A3, EXOC6B, ANKRD46, SLC5A5, AGTR1

Column: pone.0125718.s012.xlsx-Feuil2-Unnamed_26
Genes (56): EMC9, GPR132, RNF180, MAPK7, PALM2AKAP2, ITPR1, DNM1, LPGAT1, EHBP1, HES1, ZEB1, NRXN1, B4GALT6, NHLRC3, CAV2, GPR35, USP6NL, VMO1, CDC42EP5, PTPN11, NFKBID, GRHL1, ZNF669, STAB1, IRF2BPL, ACOX1, ARHGEF35, TEDC1, SSTR1, NCF4, COBLL1, TMTC1, CD46, ZNF106, TSGA10, FRZB, SERPINF2, MYO7A, CACHD1, PCDH9, TRUB1, BATF3, REEP4, RGS22, OLFM2, PTMS, CLCN4, FYCO1, HOXD1, ALDH3B2, WWC2, ADAM22, KCNJ2, CD200, PTPRZ1, WEE1

Column: pone.0125718.s012.xlsx-Feuil2-Unnamed_27
Genes (9): DES, MYH11, SPDYE1, SLFN12L, ZNF99, DNAJC22, CNNM1, GDPD1, CSRNP3

Column: pone.0125718.s011.xlsx-REACTOME_BILE_ACID-PROBE
Caption: activation of the NF-κB pathway by TAK1 (8 genes, the top one being IRAK2) (**S5 Table**)  Lists of genes contributing to enrichment in KEGG or REACTOME pathways in the GSEA analysis combining up- and downregulated genes.The first sheet shows the GSEA report and each following sheet corresponds to an enriched pathway.(XLSX)  Click here for additional data file
Genes (16): ACOX2, CYP39A1, AMACR, ABCC3, SLC27A5, SCP2, HSD17B4, CYP46A1, ACOT8, SLC27A2, CH25H, CYP7B1, ALB, HSD3B7, CYP27A1, ABCB11

Column: pone.0125718.s011.xlsx-REACTOME_TAK1_ACTIV_NFKB-PROBE
Genes (23): HMGB1, IKBKG, NOD2, TAB1, NFKB2, SAA1, NFKBIA, IRAK2, IKBKB, MAP3K7, TAB2, IRAK1, APP, TRAF6, S100B, RELA, NFKBIB, AGER, CHUK, NOD1, RIPK2, S100A12, TAB3
